Paper: PMC12063405
Gene lists read by software from the paper's tables and supplementary files (Rummagene). Names were converted to human gene symbols, whatever the organism studied; row order is not kept.

Column: 12862_2025_2382_MOESM1_ESM.xlsx-S6-Unnamed_5
Genes (8): WBP11, AADAT, PGK2, SFI1, SCARF2, DSCC1, TTC21B, BBS7
